Paper: PMC2906482
Source: Rummagene, which extracts columns of genes from supplementary tables. Genes are given as human symbols even where the study used another organism, and not in the table's order.

Column: 1471-2407-10-319.nxml--Genes
Caption: binary table representing this information including all probe ids used is available in Table **3**  Gene Names, Affymetrix Probe Ids and their corresponding signatures in each tissue typeABATACTA2AMIGO2ANK2BHLHB3C17orf91C1orf115CAV1CUGBP2CXCL2CYLDDCNDKK3DMNDPYSL2DSTEDNRBEFEMP1EGR1EPB41L2FBLN1FERMT2FHL1GSNGSTM5H3F3A///H3F3BHBA1///HBA2HBBJAM3///LOC100133502JUNLAMA4MAOAMBNL1ME1MEIS1METTL7AMT1P2MYLKNR3C1OPTNPAMPDGFRAPDLIM3PLSCR4PPAP2APPAP2BRAB31RBPMSRCAN2RNASE4SEPP1SERPINA1SORBS1SPARCL1SRPXSTOMSYNPOTMEM140TMEM47TNS1TSC22D3TUBA1AWWTR1ZFP36L2ACTR3C7orf24CALRCKS2COL6A2CXCL1DHCR24FABP5///FABP5L2///FABP5L7GALNT7GAPDHHDGFHIST1H2ACHIST1H2BDHIST1H2BKHIST2H2AA3///HIST2H2AA4HN1LKIAA0101KRT19KRT8LAPTM4BLOC100130414///SPINT2LRRFIP1LSRMCM2MIFMLF1IPMLPHNME1///NME2NOLA2NPM1NUSAP1P4HBPABPC3PDIA4PMM2RNASE2RRBP1SORDTACSTD1TMED3YWHAZZWINT
Genes (97): ABAT ACTA2 ACTR3 AMIGO2 ANK2 BHLHE41 C1orf115 CALR CAV1 CELF2 CENPU CKS2 COL6A2 CXCL1 CXCL2 CYLD DCN DHCR24 DKK3 DPYSL2 DST EDNRB EFEMP1 EGR1 EPB41L2 EPCAM FBLN1 FERMT2 FHL1 GALNT7 GAPDH GGCT GSN GSTM5 H2AC6 H2BC12 H2BC5 HBB HDGF JUN KRT19 KRT8 LAMA4 LAPTM4B LRRFIP1 LSR MAOA MBNL1 MCM2 ME1 MEIS1 MIF MLPH MT1HL1 MYLK NHP2 NPM1 NR3C1 NUSAP1 OPTN P4HB PABPC3 PAM PCLAF PDGFRA PDIA4 PDLIM3 PLPP1 PLPP3 PLSCR4 PMM2 RAB31 RBPMS RCAN2 RNASE2 RNASE4 RRBP1 SELENOP SERPINA1 SORBS1 SORD SPARCL1 SRPX STOM SYNM SYNPO TMED3 TMEM140 TMEM47 TMT1A TNS1 TSC22D3 TUBA1A WWTR1 YWHAZ ZFP36L2 ZWINT
